Source: Rummagene, which extracts columns of genes from supplementary tables. Genes are given as human symbols even where the study used another organism, and not in the table's order.

Genes (5): BDNF, COMT, DISC1, DRD2, PDE4A
Column: v1.xml-Table_4-Gene

Paper: PMC5675052
